Paper: PMC5908103
Gene lists read by software from the paper's tables and supplementary files (Rummagene). Names were converted to human gene symbols, whatever the organism studied; row order is not kept.

Column: JCMM-22-2558.nxml--Gene
Caption: system (Alpha Innotech, San Jose, CA, USA). All primer sequences are listed in Table **1**  Primer sequences for qRT‐PCR and RT‐PCRMETTL3METTL14FTOALKBH5GAPDHMyD88SMyD88L/S
Genes (5): ALKBH5 FTO GAPDH METTL14 METTL3
